Gene lists read by software from the paper's tables and supplementary files (Rummagene). Names were converted to human gene symbols, whatever the organism studied; row order is not kept.

Genes (1432): AAK1, AARS1, AARS2, AASS, ABCB10, ABCF1, ABCF2, ABCF3, ABHD10, ABL2, ABLIM1, ACAA2, ACACA, ACAD9, ACADVL, ACAP2, ACAT1, ACBD5, ACIN1, ACO1, ACOT9, ACSF2, ACTA1, ACTN1, ACTN4, ACTR10, ACTR3, ACTR5, ADAM15, ADAM9, ADAR, ADGRE5, ADGRL1, ADK, ADNP, ADSS2, AFF1, AGL, AHCTF1, AHCY, AHNAK, AHNAK2, AIFM1, AIMP1, AIP, AJUBA, AKAP13, AKAP8, AKAP9, AKR1B1, ALDH18A1, ALDH3A2, ALDOA, ALKBH1, ALYREF, ANAPC2, ANAPC5, ANKLE2, ANKRD50, ANKRD52, ANKRD54, ANXA2, ANXA5, ANXA6, ANXA7, AP1B1, AP1G1, AP2A1, AP2M1, AP3B1, AP3D1, APEH, APEX1, API5, APLP2, APMAP, APOBEC3B, APP, APPBP2, AQR, ARCN1, ARF1, ARFGAP3, ARHGAP18, ARHGAP21, ARHGAP5, ARHGDIA, ARHGEF18, ARHGEF5, ARID1A, ARID2, ARID4B, ARL13B, ARPC1B, ARPC2, ASMTL, ASPH, ASS1, ATAD2, ATAD3B, ATF1, ATF7IP, ATP1B1, ATP1B3, ATP2B1, ATP5F1A, ATP5F1B, ATP5MG, ATP6V1A, ATP6V1H, ATP7A, ATR, ATXN1, B2M, BAIAP2, BAZ1A, BAZ1B, BBLN, BCAR3, BCAS2, BCCIP, BEND3, BGN, BIN1, BIRC6, BLMH, BLVRA, BMS1, BNIP3L, BPTF, BRD1, BRD3, BRIX1, BTAF1, BTBD10, BUB3, C1orf122, C1orf226, C1orf35, C2CD5, C3, C4BPA, CACYBP, CAD, CALD1, CALR, CAMK2G, CAND1, CANX, CAP1, CAPN2, CAPZA1, CAPZA2, CARD10, CARM1, CASK, CAT, CAVIN3, CBR3, CBX3, CCAR1, CCDC22, CCDC47, CCDC93, CCNY, CCT2, CCT3, CCT4, CCT5, CCT6A, CCT7, CCT8, CD46, CDC27, CDC37, CDC42EP1, CDC5L, CDK1, CDK12, CDK13, CDK2, CDK5RAP1, CDKN2AIP, CDPF1, CDV3, CELSR1, CEMIP2, CENPE, CEP131, CEP170B, CEP250, CEP290, CEP72, CEP76, CERS2, CFAP298, CFH, CGAS, CGN, CHAF1B, CHCHD1, CHCHD3, CHCHD6, CHD1, CHD2, CHD3, CHD4, CHD5, CHERP, CHID1, CHML, CHMP2A, CHMP3, CHMP4B, CHRAC1, CIP2A, CKAP2, CKAP5, CKMT1A, CLASP1, CLINT1, CLIP1, CLN6, CLPB, CLPP, CLPTM1, CLPX, CLSTN1, CLTC, CMBL, CMPK1, CNDP2, CNOT1, CNOT12, CNP, COA6, COG8, COL5A2, COPA, COPB1, COPE, COPG1, COPS3, COPS5, COQ5, COX5A, COX5B, CPNE1, CPNE3, CPSF1, CPSF2, CPSF3, CRCP, CRTC3, CRYZ, CSDE1, CSE1L, CSNK1A1, CSNK2A1, CSNK2A2, CSNK2B, CSRP1, CSTF1, CTNND1, CTPS1, CTR9, CTTNBP2NL, CUL2, CUL3, CUTC, CWC25, CYB5R3, CYP51A1, DARS1, DAXX, DBR1, DCAF13, DCAF7, DCAF8, DCAKD, DCP1A, DCTN6, DCTPP1, DDAH1, DDB1, DDR1, DDX1, DDX10, DDX17, DDX18, DDX21, DDX3X, DDX46, DDX49, DDX52, DDX55, DDX6, DDX60, DENND4A, DENND5B, DEPDC7, DERPC, DHODH, DHPS, DHRS13, DHRS4, DHX15, DHX30, DHX34, DHX37, DHX38, DHX8, DHX9, DIABLO, DIAPH1, DIDO1, DIMT1, DIP2B, DIS3, DLAT, DLD, DLG1, DMD, DMXL1, DNAJB1, DNAJB11, DNAJB4, DNAJC11, DNAJC13, DNAJC19, DNAJC2, DNAJC25, DNAJC3, DNM1L, DNMT1, DNPH1, DPYSL2, DSG2, DSN1, DSP, DST, DTWD2, DUS1L, DUS3L, DUSP9, DYNC1H1, DYNC1LI1, DYNLT3, EBNA1BP2, ECD, ECI1, ECPAS, EEA1, EEF1G, EEFSEC, EFNA5, EGFR, EHBP1, EHD4, EIF2A, EIF2AK2, EIF2B1, EIF2B2, EIF3A, EIF3B, EIF3C, EIF3E, EIF3J, EIF3L, EIF4A1, EIF4A3, EIF4B, EIF4G1, EIF4H, EIF5, EIF5A, EIF5B, EMC1, EME1, EMG1, EML3, EML4, ENO1, ENOPH1, ENSA, EP300, EPB41L2, EPN1, EPPK1, EPRS1, ERCC2, ERCC8, ERGIC1, ERGIC2, ERLEC1, ERMP1, ESRP2, ESS2, ETF1, ETFA, EXOC4, EXOC6B, EXOC7, EXOSC8, EXOSC9, EZH2, FAABTP, FADS1, FAF2, FAM120A, FAM234A, FAM91A1, FANCD2, FARSA, FARSB, FAS, FASN, FASTKD2, FASTKD5, FBLN2, FBXL18, FBXO30, FDPS, FH, FHL2, FKBP10, FKBP2, FKBP4, FKBP7, FLII, FLNB, FLOT2, FMNL2, FN3KRP, FNBP1L, FRMD8, FSTL3, FUBP1, FXN, FXR1, FXR2, G3BP2, GAA, GAB1, GABPB1, GADD45GIP1, GALNT2, GAPVD1, GART, GATA2, GATAD2B, GBE1, GBF1, GCC1, GCN1, GDI2, GEMIN4, GEMIN5, GET3, GFM2, GGA2, GGCX, GHDC, GIGYF2, GINS1, GLG1, GLOD4, GLRX3, GLYR1, GMDS, GMPPB, GMPS, GNAI3, GNB4, GNE, GNL2, GNL3, GNPDA1, GOLGA2, GOLGA3, GOLGA4, GOLGB1, GOLIM4, GOLM1, GOLM2, GPATCH8, GPI, GPKOW, GPRC5A, GPS1, GRAMD2B, GRPEL1, GSN, GSPT1, GSR, GSTK1, GTF2A2, GTF2E2, GTF2F1, GTF2F2, GTF2H2, GTF2I, GTF3C1, GTF3C2, GTF3C4, GTF3C5, GXYLT1, GYS1, HACD3, HACL2, HADHA, HADHB, HAGH, HARS1, HAX1, HBS1L, HCCS, HDGF, HDLBP, HEATR5B, HELLS, HEMK2, HERC2, HERC4, HGS, HMG20A, HMGB3, HMGN5, HMMR, HNRNPDL, HNRNPH1, HNRNPK, HNRNPL, HNRNPR, HNRNPU, HNRNPUL2, HP1BP3, HPDL, HSDL2, HSP90AA1, HSPA13, HSPA14, HSPA4, HSPA4L, HSPA5, HSPA8, HSPA9, HSPD1, HTT, HUWE1, HYCC1, HYOU1, IARS1, IARS2, IBA57, IBTK, ICAM1, ICE1, IDE, IDH1, IDH2, IDH3A, IDH3B, IDO1, IFI16, IFIH1, IFIT3, IFT56, IGBP1, IGF2R, IGFBP7, IKBKG, ILF2, ILF3, IMMT, INCENP, INF2, INO80, INTS13, INTS3, IPO5, IPO8, IQGAP1, IRF2BP1, IRF2BP2, ISOC2, ISY1, ITGA1, ITGA5, ITGAV, ITGB1, ITPA, ITPR3, ITPRID2, ITPRIP, ITSN1, IVD, JMY, KANK1, KAT8, KDM3A, KDM3B, KDM5C, KHDRBS1, KIDINS220, KIF15, KIF22, KIF23, KIF2A, KIF4A, KIFC1, KIN, KLHL13, KMT2C, KNL1, KNTC1, KPNA1, KPNA3, KPNA4, KPNB1, KRT18, KTN1, KYNU, L1CAM, LACTB2, LAMA1, LAMB1, LANCL1, LAPTM4B, LARP4, LARS1, LARS2, LDHB, LDLR, LENG1, LENG8, LEO1, LETM1, LGR4, LIG3, LIMA1, LIMCH1, LIMD1, LIMS1, LIX1L, LLGL1, LLGL2, LMBRD2, LMNA, LMNB1, LMO7, LONP1, LRCH3, LRP8, LRPPRC, LSG1, LTA4H, LTBR, LY96, LYG2, LYRM7, MACF1, MACROH2A1, MAGT1, MAP4, MAP7D1, MAPDA, MAPK1, MAPKAPK5, MARCKS, MARS1, MARS2, MAT2A, MAT2B, MAU2, MBD2, MCAM, MCCC1, MCCC2, MCM2, MCM3, MCM4, MCM5, MCM6, MCM7, MCTS1, MDC1, MDFIC, ME2, ME3, MED17, MED20, MED23, MED24, MED27, MEPCE, METTL1, MFAP1, MIA2, MIEN1, MIF4GD, MIGA1, MINK1, MIX23, MKI67, MLH1, MLKL, MMUT, MOSPD2, MOV10, MPRIP, MRGBP, MRM2, MRPL16, MRPL17, MRPL28, MRPL35, MRPL37, MRPL39, MRPL44, MRPL46, MRPL47, MRPL49, MRPS18A, MRPS22, MRPS23, MRPS26, MRPS7, MSH2, MSH6, MSRB2, MSTO1, MT-ATP8, MTA2, MTAP, MTCH1, MTCL2, MTDH, MTHFD1L, MTMR1, MTPN, MTSS2, MVP, MYBBP1A, MYCBP2, MYH9, MYO18A, MYO1B, MYO1C, MYOF, MYPN, N4BP1, NAA15, NAA16, NAMPT, NANS, NAP1L1, NASP, NBN, NCAPD2, NCAPD3, NCEH1, NCOR2, NDRG1, NDUFA10, NDUFA9, NDUFB8, NDUFS1, NEBL, NEDD1, NEDD4, NELFB, NENF, NES, NFKB2, NFYB, NHEJ1, NHP2, NHSL3, NIPBL, NIPSNAP2, NIT1, NKRF, NMD3, NME4, NOAZFP, NOC3L, NOL10, NOL11, NOL3, NOL6, NOL7, NOP10, NOP14, NOP53, NOP56, NOP58, NOPCHAP1, NPM1, NPR3, NPTX1, NRDC, NSDHL, NSF, NSUN2, NSUN5, NT5C2, NT5C3A, NUBP1, NUCB1, NUCLEOLIN, NUDC, NUDCD3, NUDT3, NUDT9, NUMA1, NUP133, NUP153, NUP188, NUP205, NUP210, NUP37, NUP42, NXF1, NXN, OBSL1, OGDH, OPA1, ORC1, ORC5, ORC6, OSBP, OSBPL8, OSGEP, OTUD5, OXNAD1, P3H1, P4HB, PABIR1, PABPC1, PACSIN3, PAFAH1B2, PAICS, PAK4, PALLD, PALMD, PALS1, PALS2, PAPSS2, PARK7, PARP1, PARP4, PARP9, PATJ, PAWR, PAXBP1, PC, PCID2, PCIF1, PCK2, PCNP, PCNX3, PDAP1, PDCD11, PDCD6IP, PDIA3, PDIA4, PDS5A, PDS5B, PEG10, PELO, PELP1, PER1, PES1, PFAS, PFKL, PFKM, PGAM1, PGAM5, PGD, PGK1, PHB2, PHC3, PHF21A, PHF3, PHF6, PHGDH, PHIP, PHLDA2, PHLDB2, PI4K2A, PI4KA, PIBF1, PIK3C2B, PIMREG, PISD, PJA2, PKM, PLA2G4A, PLAA, PLAUR, PLEC, PLEKHG3, PLIN4, PLOD3, PLXNB2, PMS1, PNKP, PNP, POFUT1, POGZ, POLA1, POLA2, POLD1, POLDIP3, POLR1C, POLR2A, POLR2D, POLR2J, POLR3A, POLRMT, PON2, POP1, POR, PPA1, PPA2, PPFIBP1, PPIA, PPID, PPIG, PPIL1, PPIL3, PPIL4, PPL, PPP1R12A, PPP1R14A, PPP1R21, PPP2R1A, PPP2R5E, PPP6R3, PRDX3, PRELID3B, PREP, PREPL, PRKCSH, PRKDC, PRMT1, PRMT3, PRORP, PRPF31, PRPF38A, PRPF4, PRPF40A, PRPF6, PRPSAP2, PRRC1, PRSS21, PRSS23, PRUNE1, PSAP, PSIP1, PSMA1, PSMA4, PSMA5, PSMB1, PSMB5, PSMC1, PSMC3, PSMC5, PSMC6, PSMD1, PSMD13, PSMD6, PSMF1, PSMG1, PSPH, PTBP1, PTEN, PTGES3, PTPN23, PTPRF, PTPRS, PTRH2, PUM1, PUS1, PWP2, PWWP3A, PXDN, PYCR1, PYM1, QRSL1, QSOX2, R3HDM1, RAB10, RAB23, RAB27B, RAB4A, RAB7A, RABEP1, RAD50, RAD51, RAE1, RAF1, RAI1, RALA, RALY, RANBP1, RANBP2, RANBP3, RANBP9, RARS1, RASA1, RASA2, RBBP5, RBCK1, RBM12, RBM15B, RBM22, RBM25, RBM27, RBM28, RBM47, RBM5, RBSN, RCC1L, RCL1, RCN1, RDH11, RECK, RECQL, RELCH, REST, RETSAT, REXO4, RFC1, RFX5, RHBDF2, RHOA, RHOF, RHOT2, RIDA, RIF1, RIOK3, RIOX2, RLF, RLIG1, RMI1, RMP64, RNF123, RNF20, RNF213, RNF214, RNF40, RPAP1, RPAP3, RPF1, RPL11, RPL12, RPL13A, RPL18, RPL19, RPL3, RPL36, RPL4, RPL5, RPL8, RPL9, RPLP2, RPN1, RPP38, RPS10, RPS13, RPS14, RPS19BP1, RPS21, RPS27, RPS3, RPS6KA1, RPS7, RPTOR, RPUSD3, RRAS, RRAS2, RRBP1, RREB1, RRM1, RRP1B, RRP8, RSL1D1, RSL24D1, RTCB, RTF1, RUVBL1, RUVBL2, S100A13, S100P, SACM1L, SAE1, SAFB, SAMD9L, SAMHD1, SAMM50, SAR1A, SARNP, SARS1, SARS2, SART1, SBDS, SCAF11, SCAMP3, SCARB1, SCO1, SCP2, SCRIB, SCYL2, SEC16A, SEC23A, SEC23B, SEC31A, SEH1L, SELENOS, SENP3, SEPTIN10, SEPTIN2, SEPTIN8, SEPTIN9, SERBP1, SERINC3, SERPINB1, SERPINB6, SERPINH1, SETD2, SETMAR, SETX, SF3A1, SF3A2, SF3B1, SF3B2, SF3B3, SGCE, SHMT1, SHMT2, SIAE, SIRT5, SKIC3, SLC12A2, SLC16A1, SLC19A1, SLC23A3, SLC25A11, SLC25A13, SLC25A15, SLC2A1, SLC2A3, SLC39A11, SLC4A1AP, SLC9A6, SLIRP, SLK, SLTM, SMAP2, SMARCA4, SMARCA5, SMARCD2, SMARCE1, SMC1A, SMC2, SMC3, SMC4, SMC5, SMCHD1, SMG9, SMYD5, SNAP25, SNAP29, SND1, SNRNP200, SNX1, SNX29, SOD2, SPAG9, SPAST, SPATS2L, SPDL1, SPECC1, SPINK13, SPTAN1, SPTBN1, SPTBN2, SQOR, SQSTM1, SRFBP1, SRGAP1, SRPRA, SRSF1, SRSF10, SSRP1, STAMBPL1, STAT1, STAT3, STAU2, STIP1, STK10, STK38, STOM, STRAP, STRN, STT3A, STUB1, STX17, STXBP1, SUGP1, SUGT1, SUPT16H, SUPT5H, SUPT6H, SWAP70, SYDE1, SYMPK, SYNCRIP, SYNE2, SYNJ1, SYNRG, TACC3, TAF12, TAF5, TANC1, TAOK1, TAP2, TARS1, TASOR2, TBC1D10A, TBC1D10B, TBC1D15, TBCD, TBL1XR1, TCEAL4, TCF25, TCOF1, TCP1, TERF2IP, TFAM, TFAP2A, TFG, TFIP11, TGOLN2, THOC2, THOC6, THRAP3, TIFA, TIGAR, TIMM10B, TIMM50, TJP2, TJP3, TKT, TLK1, TLN1, TLN2, TM9SF1, TM9SF4, TMEM11, TMEM201, TMEM63B, TMPO, TNFAIP2, TNPO1, TNRC6A, TNS1, TOE1, TOMM70, TOP1, TOP2A, TOP2B, TOP3A, TOPBP1, TOR1AIP2, TP53BP1, TPI1, TPM2, TPM4, TPR, TPX2, TRA2A, TRANK1, TRAP1, TRAPPC2L, TRAPPC4, TRAPPC8, TREX1, TRIAP1, TRIM28, TRIM29, TRIM38, TRIM56, TRIO, TRIP10, TRIP11, TRIQK, TRMT1, TRMT10C, TRMT5, TRPT1, TSC22D4, TSEN54, TSFM, TSNAX, TSPAN6, TTC13, TTC24, TTC38, TTC39C, TTC5, TTC9C, TTF2, TUBG1, TUBGCP3, TUBGCP5, TUFM, TUT4, TWF2, TXLNG, TXNDC12, TXNL1, UAP1L1, UBA1, UBA3, UBA6, UBAP2L, UBE2I, UBE2J2, UBE2O, UBE2Q1, UBL4A, UBL5, UBN2, UBQLN1, UBR2, UBR4, UBTF, UEVLD, UFD1, UFL1, UFSP2, UGGT2, UHRF1, UHRF2, UNC93B1, UPF1, UPF2, UPP1, UQCRB, UQCRC1, URB1, USP13, USP14, USP15, USP25, USP36, USP54, USP7, USP8, USP9X, UTP15, UTP20, VAPA, VASP, VAV2, VCP, VDAC1, VHL, VIM, VIRMA, VPS13C, VPS36, VPS4B, WARS1, WBP11, WDR1, WDR12, WDR3, WDR36, WDR43, WDR6, WDR70, WDR74, WDR76, WDR82, WIPF2, WIPI2, WNK1, XAB2, XPNPEP3, XPO1, XPO5, XPO7, XRCC6, XRN1, YARS1, YARS2, YEATS2, YIPF1, YKT6, YME1L1, YTHDC2, YWHAE, ZBTB21, ZBTB4, ZBTB7B, ZC3H11A, ZC3H13, ZC3H14, ZC3H7B, ZC3HC1, ZCCHC4, ZFC3H1, ZFP91, ZFR, ZFYVE9, ZHX1, ZMYM3, ZNF106, ZNF248, ZNF250, ZNF277, ZNF384, ZNF638, ZNF692, ZNF740, ZNHIT2, ZSCAN12, ZYX
Column: 41467_2026_78143_MOESM9_ESM.xlsx-3C_3D_S4B-Genes

Genes (190): A1BG, A2M, ACAA2, ACTG1, ADH1A, AFM, AGT, AGXT, AHSG, ALDH1A1, ALDOA, ALDOB, AMBP, APCS, APOA1, APOA2, APOA4, APOB, APOC1, APOC2, APOC3, APOC4, APOE, APOF, APOH, APOL1, ATRN, AZGP1, BTD, C1QA, C1QB, C1QC, C1R, C1RL, C1S, C2, C3, C4A, C4BPA, C5, C6, C7, C8A, C8B, C8G, C9, CA3, CAT, CD14, CES1, CFB, CFD, CFH, CFI, CHGA, CHI3L1, CKM, CLU, CNDP1, CNDP2, CP, CPB2, CPN1, CPN2, CPS1, CRP, DCXR, ECM1, ENO1, ENO3, F10, F12, F13A1, F2, F5, F9, FAH, FBP1, FCGBP, FCN3, FETUB, FGA, FGB, FGG, FGL1, FH, FN1, FTH1, FTL, GAPDH, GC, GOT1, GPI, GPLD1, GSN, GSTA1, H2AC14, H2BC13, HABP2, HBB, HBD, HP, HPD, HPR, HPX, HRG, HSP90AA1, HSP90AB1, HSPA1B, HSPA5, HSPA8, HSPD1, HSPE1, IDH1, IGFALS, IGLL1, ITIH1, ITIH2, ITIH3, ITIH4, JCHAIN, KLKB1, KNG1, LAP3, LBP, LCP1, LDHA, LDHB, LGALS3BP, LPA, LRG1, LUM, LYZ, MB, MDH1, MDN1, MGAT4A, MYH9, N4BP2, ORM1, ORM2, P4HB, PGAM2, PGLYRP2, PHLDB1, PIGR, PLG, PLTP, PON1, PPBP, PROC, PROS1, PRPF39, PSMA7, PTGR1, PYGL, PYGM, PZP, RBP4, S100A8, S100A9, SAA1, SAA2, SAA4, SERPINA1, SERPINA10, SERPINA3, SERPINA4, SERPINA5, SERPINA6, SERPINA7, SERPINC1, SERPIND1, SERPINF1, SERPINF2, SERPING1, SHBG, SOD2, SORD, TF, TKT, TLN1, TMSB4X, TPI1, TTN, TTR, VTN, VWF, YWHAG, YWHAZ
Column: 41467_2026_78143_MOESM9_ESM.xlsx-5F_5G-Gene; 41467_2026_78143_MOESM9_ESM.xlsx-5I-Gene

Genes (19): A1BG, A2M, ACTG1, APOB, APOC4, C3, C4A, CP, FGA, FGB, FGG, HRG, ITIH4, LRG1, SERPINA1, SERPINA4, SERPINA7, SERPINC1, TF
Column: 41467_2026_78143_MOESM9_ESM.xlsx-5J-Gene

Paper: PMC13639084
